Paper: PMC8125928
Gene lists read by software from the paper's tables and supplementary files (Rummagene). Names were converted to human gene symbols, whatever the organism studied; row order is not kept.

Column: cancers-13-02265.nxml--Ref
Caption: analysis in seven studies through different assays [10,12,25,26,27,28,29] are reported in Table 1 and **Table 2**  Most frequent (median throughout all studies ≥5%) genes with copy number variation (CNV, namely amplification, and deletion) detected by ctDNA in 5 studies through different assays. Frequencies of genetic alterations researched in at least 2 studies are reported. The assay by Owonikoko could detect amplification events of MYC and AURKA only, but no results were reported by authors [25], then it is not included in the table. N.: number of patients; Ref.: reference; -: not evaluated in gene panelAssayN.Time of sample collectionGENERASSF1SOX2FHITFGF10RB1CNTN3CCNE1PIK3CACD274MYCLTP53MYCKIF2AFGFR1NFIBMYCNKIT
Genes (17): MYCN, MYC, CNTN3, KIF2A, FHIT, CD274, RASSF1, MYCL, SOX2, CCNE1, RB1, KIT, FGF10, PIK3CA, TP53, FGFR1, NFIB
